Paper: PMC4384565
Gene lists read by software from the paper's tables and supplementary files (Rummagene). Names were converted to human gene symbols, whatever the organism studied; row order is not kept.

Column: e-71-0o125.pdf-1-Unnamed_0
Genes (8): C2 C3 C4A C5 C6 C7 HMX1 RLN2
